Source: Rummagene, which extracts columns of genes from supplementary tables. Genes are given as human symbols even where the study used another organism, and not in the table's order.

Genes (5): PRB3, BAG6, GPANK1, C6orf47, CLIC1
Column: entropy-23-01237.nxml--Grid_Size
Caption: for the case of Ra=106, Da=10−3, ϕ=0.02, D=0.5 and ε=0.5. The outcomes given in **Table 1**  Grid testing for Nu¯nf, θavg and Be at different grid sizes for Ra=106, Da=10−3, ϕ=0.02, ε=0.5 and D=0.5G1G2G3G4G5G6

Paper: PMC8534429
